Source: Rummagene, which extracts columns of genes from supplementary tables. Genes are given as human symbols even where the study used another organism, and not in the table's order.

Genes (9): ATG12, ATG16L1, ATG5, ATG7, BECN1, GAPDH, MAP1LC3A, MAP1LC3B, ULK1
Column: NIHMS1913394-supplement-Data_Sheet.docx-1-Gene_symbol
Caption: the current report (13). The clinical characteristics of the donor pregnancies are summarized in **Supplementary Table 1**

Paper: PMC10331925
